Paper: PMC4797117
Gene lists read by software from the paper's tables and supplementary files (Rummagene). Names were converted to human gene symbols, whatever the organism studied; row order is not kept.

Column: 12859_2016_981_MOESM1_ESM.xlsx-Table_S3_hGRN_hu_Pluripotency-Unnamed_6
Genes (25): BCOR, EPAS1, ERCC6, FOXA3, GATA2, HMGB3, HOXB4, HOXB5, HOXB7, LHX6, METTL1, NANOG, NR2F2, NR5A2, OTX2, POU5F1, RIMS3, SALL2, SIRT2, SOX2, STAT6, TFDP2, ZMYND8, ZNF134, ZNF589

Column: 12859_2016_981_MOESM1_ESM.xlsx-Table_S3_hGRN_hu_Pluripotency-Unnamed_7
Genes (16): CCN2, CRIPTO, DPPA4, ENPP2, FOXO1, FUS, HESX1, KAT6A, PHC1, PRDM14, REST, SKIL, STAT3, TRIM22, ZIC2, ZIC3

Column: 12859_2016_981_MOESM1_ESM.xlsx-Table_S4_ARACNE_hu_pluripotency-Unnamed_1
Genes (10): CRIPTO, DPPA4, FOXO1, HESX1, KAT6A, PRDM14, REST, TRIM22, ZIC2, ZIC3
